Paper: PMC7759680
Gene lists read by software from the paper's tables and supplementary files (Rummagene). Names were converted to human gene symbols, whatever the organism studied; row order is not kept.

Column: fgene-11-585804.nxml--Gene_name_1
Caption: LASSO is used to identify biomarkers for prediction of treatment effect and treatment selection. **Table 6**  Top ranking variables for explanation of treatment effect variationCD33TP53STAT3BIRC5BAXDJICREATININEBADACTBWBCPRIOR_MALFIBRINOGENSTAT6CD13PTEN
Genes (10): TP53 ACTB BAX BIRC5 STAT3 ANPEP CD33 PTEN BAD STAT6
